Gene lists read by software from the paper's tables and supplementary files (Rummagene). Names were converted to human gene symbols, whatever the organism studied; row order is not kept.

Genes (5): ACTB, BAX, IL10, LRRFIP1, MMP9
Column: 12967_2026_Article_7759.nxml-Table_1-Gene

Paper: PMC12874990
